Source: Rummagene, which extracts columns of genes from supplementary tables. Genes are given as human symbols even where the study used another organism, and not in the table's order.

Genes (13): CXCL10, CXCL13, CXCL14, CXCL16, CXCL17, CXCL2, CXCL3, CXCL5, CXCL6, CXCL8, CXCL9, PC, PPBP
Column: fonc-11-711402.nxml--Gene_Symbol
Caption: summarize the features and functions of CXC chemokines in pancreatic cancer (27, 46, 48–82) (**Table 8**)  CXC chemokines and their functions in pancreatic cancerCXCR2CXCR3CXCR1/CXCR2CXCR4CXCR5UnknownCXCR6

Genes (6): CXCL10, CXCL12, CXCL13, CXCL2, CXCL8, PF4
Column: fonc-11-711402.nxml--Gene

Genes (16): CXCL1, CXCL10, CXCL11, CXCL12, CXCL13, CXCL14, CXCL16, CXCL17, CXCL2, CXCL3, CXCL5, CXCL6, CXCL8, CXCL9, PF4, PPBP
Column: fonc-11-711402.nxml--Chemokine

Genes (5): CXCR2, CXCR3, CXCR4, CXCR5, CXCR6
Column: fonc-11-711402.nxml--Receptor_s

Genes (14): CXCL1, CXCL10, CXCL13, CXCL14, CXCL16, CXCL17, CXCL2, CXCL3, CXCL5, CXCL6, CXCL8, CXCL9, PF4, PPBP
Column: Table_1.docx-0-Genes
Caption: expression level of each CXC chemokine and Beta based on multivariate Cox regression analysis (**Supplementary Table S1**)  Click here for additional data file

Paper: PMC8419473
